Gene lists read by software from the paper's tables and supplementary files (Rummagene). Names were converted to human gene symbols, whatever the organism studied; row order is not kept.

Genes (20): ACE, ALDOB, APOD, APOE, APOF, ASGR2, AZGP1, C3, CAPS2, CD163, CFH, FGA, LDHA, LDHB, PAM, PLAT, PON1, PPIA, SERPINA1, VTN
Column: ALZ-22-e71085.nxml-TABLE_4-Unnamed_4

Paper: PMC12851898
